Gene lists read by software from the paper's tables and supplementary files (Rummagene). Names were converted to human gene symbols, whatever the organism studied; row order is not kept.

Genes (29): NCK2 FGF18 VWF NFKBIA CSF2RA IRAK4 TUBGCP3 TAOK1 KHDRBS1 YWHAH TPR RPS27A NFASC ITGAM CENPE RELB ACTR3 WNT7B MAPKAPK3 CDK4 KIF18B BLM SHC1 PDGFRB FGFR1 CARMIL1 NEO1 UBA7 ERBB2
Column: Table1.xlsx-Table_S3-Unnamed_164
Caption: Click here for additional data file

Genes (28): SELL AGRN WDR1 MAPKAPK2 IL2RG FGB ARHGEF28 CDK2 MAX CIITA NR4A1 NF1 CLASP1 NRAS TNFRSF1B RASGRP4 SHC1 TNFRSF14 MNAT1 CENPF NOTCH3 ITGA2 PDGFRA P2RY14 ABI1 ITGAV NCK1 CSK
Column: Table1.xlsx-Table_S3-Unnamed_165
Caption: Click here for additional data file

Genes (28): IL36R RAD9A TAB2 RAP1B ACTR2 TNFRSF1A NDE1 CACNA1D ITGB3 VCAM1 FYN NEO1 KDM6A NOTCH1 MMP2 ARPC2 GNB2 TUBGCP5 EIF4E3 THBS1 CENPM ACTR3 CD180 C5AR2 ROR1 FMNL2 CLASP2 TUBGCP2
Column: Table1.xlsx-Table_S3-Unnamed_166
Caption: Click here for additional data file

Genes (28): MAP3K14 YWHAE NCK1 CACNA1C MAPK3 GNAQ ITGA1 CENPH ROR2 YWHAB ERBB4 CENPN ACTR3 CDK1 HMMR GNAI2 NUP155 EFNB2 ACTR2 TYROBP ITGB2 FGA FGF18 CALCRL C5AR1 NCAM1 WDR19 RASA3
Column: Table1.xlsx-Table_S3-Unnamed_167
Caption: Click here for additional data file

Genes (27): IL6ST RPS27A TUBGCP3 BCL2 ITGB3 TRAF3 RASAL2 MAFF CENPI CDC42 FGB NUP153 FLNB STAT3 FGG ARHGEF12 DOCK7 PDS5B CENPT CENPO KDM6A PLD4 MYD88 EFNB1 MAPKAPK3 MCM7 ITPR3
Column: Table1.xlsx-Table_S3-Unnamed_168
Caption: Click here for additional data file

Genes (28): GPR4 RASA4 CSK RASAL2 ACTR2 CENPU YWHAB ACTR3 PDE3B NRG1 NF1 MAPKAPK2 NOTCH2 PMF1 ISG15 PRC1 MNAT1 RASAL3 CAMK2G KSR1 ITPR3 SDCBP CDK2 PIK3CD PKN1 FGFR1 PPP1R12A GNA13
Column: Table1.xlsx-Table_S3-Unnamed_169
Caption: Click here for additional data file

Genes (29): DNM1 PPP2CB GNB1 PLXNA2 MAPK3 FYN VWF FOXM1 KHDRBS1 OAS2 NUP160 FGB NFKB1 PSMB8 DLC1 PLEKHG2 ADAR TAB2 YWHAE ELMO1 DYNC1H1 PLEK GSK3B NRAS AGRN FGA RASAL2 EFNA5 RASAL3
Column: Table1.xlsx-Table_S3-Unnamed_170
Caption: Click here for additional data file

Genes (29): MAP3K14 MCM7 ELMO2 NCAM1 ITGAM TAOK1 DNM2 STAT3 GNB4 ARHGEF12 ITGA2 NRAS AGT KLC1 SYCE2 ABL1 ACTR2 EFNA4 LAMTOR3 IRF4 SYNE2 ARHGEF17 NFKB2 ARRB2 GNG2 NOTCH3 RASAL3 PIK3CD GINS2
Column: Table1.xlsx-Table_S3-Unnamed_171
Caption: Click here for additional data file

Genes (29): IRF1 MAFK DUSP16 DTX4 PSMB9 ABI1 MASP1 PLXNA1 CDKN2B CCNB2 SYNE1 FGA RPS27A GNG2 NOTCH1 ISG20 MMP2 SAV1 FOXM1 CREB1 ITGA2 MYD88 CSF2RA AP2B1 MRTFA PDPN ARRB2 ITGB2 POGLUT1
Column: Table1.xlsx-Table_S3-Unnamed_172
Caption: Click here for additional data file

Genes (28): CARD11 MMP2 PSMB8 FGF18 ITGA1 CALCRL RASGRP4 BCL2L1 H2AX GNB5 KTN1 CSF2RA TRIP10 PDPN CKS1B RASA3 FLNA GBP2 PIK3CD RAP1B RASA1 CDKN2C ITGAL NCF1 TNFSF13B ARHGEF12 CCNB1 MYH11
Column: Table1.xlsx-Table_S3-Unnamed_173
Caption: Click here for additional data file

Genes (28): PPP2R5B CENPM ITPR3 TNFAIP3 PSMB9 FGG RASA4 NF1 ITGB1 ITGA1 FAM13B RRM2 SRGAP2 IRF2 ORC6 ITGA2 CSK VCL LMNB1 SPRED3 RAP1B PIK3CG FLNA SOCS3 RASGRP4 SKI GBP3 GSK3B
Column: Table1.xlsx-Table_S3-Unnamed_174
Caption: Click here for additional data file

Genes (29): SPRED1 BCL2L11 NDE1 MMP2 EFNB2 TPR CSK MAPK13 RASAL2 SRGAP1 UBA7 PLD2 FGG CENPE PTPN1 YWHAQ PIN1 ITGAM SPN ARAP3 PPP2R5B CTNNB1 FYN TREM2 DOCK6 NUP62 NCF2 COL6A2 IRF7
Column: Table1.xlsx-Table_S3-Unnamed_175
Caption: Click here for additional data file

Genes (28): NRG1 MYH10 SHC1 MAP3K3 KLC1 CENPN IRF8 THBD DUSP10 CLSPN PPP2R5D EXO1 HEYL RASA1 EIF4EBP1 EFNB1 MAPK11 RAP1B SPDL1 GPR65 ITGA1 FYN YWHAB ARRB2 JAM2 TAB2 GINS4 LGALS3BP
Column: Table1.xlsx-Table_S3-Unnamed_176
Caption: Click here for additional data file

Genes (28): CASP3 XAF1 CAPZB SAV1 POLE P2RY12 FGG COL6A1 PPP2R5D PLXNA4 RIT1 CENPO HMGB1 JAM2 CENPF SDCBP LTB PSMB8 UBE2I PPP2R5C CLEC7A NUP62 C5AR2 ABL1 NCF4 IL33 ITGAM ITGB3
Column: Table1.xlsx-Table_S3-Unnamed_177
Caption: Click here for additional data file

Genes (29): SMAD2 NUP155 RAP1B EIF4E2 DVL3 WDR1 IL7R SPDL1 MAPK3 ABL1 PTPN1 C5AR1 PPP2R5C ITGAX NUP62 SPRED3 PKN1 CENPH ITGB2 H2AX DNM1 CTNND1 IL10RB MED30 YWHAG ARAP1 PSMB9 IL2RA COL6A3
Column: Table1.xlsx-Table_S3-Unnamed_178
Caption: Click here for additional data file

Genes (28): SRGAP2 BIRC2 DNM2 NRG1 SPRED1 P2RY12 PLD4 RFC5 PRNP MAP3K14 NSD2 PLXNA2 IL2RB ITGAV PTEN SPC24 CENPE STAT2 RANGAP1 BLNK CD74 ODF2 ITGB3 SOCS3 FABP5 KNL1 LY86 MYH9
Column: Table1.xlsx-Table_S3-Unnamed_179
Caption: Click here for additional data file

Genes (29): MYD88 CXCL13 ITPR3 BCL2L11 EVL DNM3 TOPBP1 RASA3 UBE2C PRKG1 PIK3CD IRF9 RFC3 CKAP5 HSPA8 DNM2 CASP1 ABI2 CENPF DUSP10 IL34 MAD2L1 SRGAP1 ARPC4 KRAS ITGB2 ANGPT2 ABL1 PTPN1
Column: Table1.xlsx-Table_S3-Unnamed_180
Caption: Click here for additional data file

Genes (28): POLE TNFAIP3 BIRC3 MYH9 MAP3K11 SRGN WEE1 CREB1 CASP4 PLXNA1 FGB PPP1R12A ISG15 SMAD4 EIF4EBP1 SKIL DOCK7 TNF NEK6 RASAL2 STAT3 CENPI VEGFC ITGA5 CD74 RASA3 RASA4 LAMTOR3
Column: Table1.xlsx-Table_S3-Unnamed_181
Caption: Click here for additional data file

Genes (25): RASA3 COL6A2 TIA1 CIITA EVL SRGAP2 PSMB8 CXCL16 FGB TAOK1 PDE3B RASAL3 RFC4 CASP1 ATP2B1 NUP153 CENPH YWHAG CAMK2D ANGPT2 FGA ARRB1 ITGA9 TGFB1 ARPC5
Column: Table1.xlsx-Table_S3-Unnamed_182
Caption: Click here for additional data file

Genes (25): SRC CAMK2B PML P2RX7 RASA4 TNFRSF10B EIF4E3 H2AX PLEK DTX4 CASP2 TREM2 PCDH7 NDC80 YWHAH PPP1R12B ABCC4 NFKB1 PPP1CB RASA1 MSN SRGAP1 TRIM62 CENPI ABI1
Column: Table1.xlsx-Table_S3-Unnamed_183
Caption: Click here for additional data file

Genes (27): CAMK2D ATP2B4 VWF ROCK2 CENPE CSF2RA YWHAB NFKB2 MYH10 KIF18A IL2RG CPAP CDH5 ARRB2 CD4 HAUS4 SUN2 CENPM ARPC5 PIK3CD COL6A2 FGA ARPC4 SKIL COL6A1 COL6A3 LRRFIP1
Column: Table1.xlsx-Table_S3-Unnamed_184
Caption: Click here for additional data file

Genes (27): RFC3 ITGB3 CENPN ARPC5 LBP NDC80 NFKBIA RASA1 SMAD2 SRC COL6A3 RASGRP4 CBL RIGI HMGB1 HHAT ARRB1 PPP2R5B MYH9 ITGA4 TAOK1 ROCK2 VEGFC P2RX4 TNIP2 CDK6 TNFRSF10B
Column: Table1.xlsx-Table_S3-Unnamed_185
Caption: Click here for additional data file

Genes (26): VWF CYSLTR1 TNFRSF18 NR4A1 ARPC4 NCK1 SMAD4 PLD3 PKN2 CLCF1 CENPM HAUS6 COL6A1 PPP1R12A EVL IL2RG SAMHD1 ARRB2 NFKB1 MYH9 ATP2B1 SRF PIK3CD CDK4 IL2RA SPRED3
Column: Table1.xlsx-Table_S3-Unnamed_186
Caption: Click here for additional data file

Genes (27): P2RX7 TGFB1 AURKB KIF26B PPP2R5D FNTA IL2RA COL6A3 CDK2 ITGA3 HSP90B1 FGG EVL ITGAL ARPC5 ACTR3 PSMB10 CDK9 PSTPIP1 CENPN USP18 ITGA5 ARPC2 CENPO ARRB1 H2AX CNOT6
Column: Table1.xlsx-Table_S3-Unnamed_187
Caption: Click here for additional data file

Genes (26): HAUS5 PSMB10 CDC42 CDH1 NFKB1 SMAD3 CAPZA1 PLD2 PTPRC PIK3CG TRAF2 FGB MYH9 P2RX4 SPRED1 BCL9 ITGA9 ITGA2 HAUS4 ARPC3 NEDD4 NCAPD2 ADAR TUBGCP5 ITGA5 PKN1
Column: Table1.xlsx-Table_S3-Unnamed_188
Caption: Click here for additional data file

Genes (26): NRG1 FGF18 MOB1A IL2RB DUSP10 RAP1B MAFB HAUS6 CDK1 IFNL2 SPN ITGA1 CENPO ARRB2 BUB3 PPP2R5C BCL9 PDE10A ADORA1 DOCK1 ACTR2 EVL CAMK2D AGRN ABLIM1 MSN
Column: Table1.xlsx-Table_S3-Unnamed_189
Caption: Click here for additional data file

Genes (26): CASP8 NF1 THBD CEBPD ITGA9 MOB1A HAUS5 ARPC4 GRB10 TRIM35 LAMTOR3 DUSP16 TUBGCP3 IL36R SMC1A FGG IRAK3 ITGA5 CLEC7A CAPZA2 KIF26B SPC24 FGA WASF1 ERBB4 ARPC2
Column: Table1.xlsx-Table_S3-Unnamed_190
Caption: Click here for additional data file

Genes (27): CASP4 MAP3K7 RANGAP1 ERBB4 IRAK4 KRAS SP1 RIGI WASF2 ARPC5 ABL1 MAD2L1 CAPZB SCN7A ARPC3 DGKE ROCK2 PLAUR CD9 SMC1A ARPC2 TAB2 TNFSF13B CAPZA1 DOCK1 MNAT1 CEBPB
Column: Table1.xlsx-Table_S3-Unnamed_191
Caption: Click here for additional data file

Genes (24): FGG LY86 NFKB1 IL2RG RANGAP1 CDK4 CD9 KRAS SP1 ITGAX CASP1 AP2M1 CSK CRLF1 POGLUT1 CLASP1 PLA2G4A TNFRSF1B ITGA9 SPRED3 MASTL RAD9A KLRD1 CAMK2D
Column: Table1.xlsx-Table_S3-Unnamed_192
Caption: Click here for additional data file

Genes (25): FES CKAP5 PTPN2 NRG1 MAP3K14 TLE4 CLASP2 FGR CEBPD CAMK2B NCF1 ARPC4 MASTL CDK4 EFNA1 TNFRSF1A FYN CDK2 PHACTR2 SPRED1 CD244 PTPN6 YWHAE CASP2 PSMB10
Column: Table1.xlsx-Table_S3-Unnamed_193
Caption: Click here for additional data file

Genes (25): CD244 ROCK2 MAPK3 SLIT3 DUSP10 FBXW7 CAMK2D FAM13B MCM7 FGF18 ITGAV ISG15 IRF1 CDK1 CDC42 CNOT6 CKAP5 MYD88 LRRFIP1 NCAM1 RASA3 IRAK3 CCNA2 IL18R1 CDK2
Column: Table1.xlsx-Table_S3-Unnamed_194
Caption: Click here for additional data file

Genes (21): NF1 CASP3 TFDP1 NCF2 LIMK2 YWHAB ABLIM1 CCNA2 IRAK4 ROCK2 SRC ARPC5 LBP IRF2 FST DLG1 BCL2L1 GBP2 PRKG1 TRAF3 NCAM1
Column: Table1.xlsx-Table_S3-Unnamed_195
Caption: Click here for additional data file

Genes (23): ERBB4 GPR65 RPS6 NFKB1 FOXM1 SRGN PTPRC NCK1 NUP62 TFDP1 DBF4 MYD88 FGFR1 TCF4 TIRAP CLASP1 PECAM1 SRC PLXNB1 RASA4 LIMK1 GBP3 IL2RG
Column: Table1.xlsx-Table_S3-Unnamed_196
Caption: Click here for additional data file

Genes (23): IRF7 MAPK3 PLXNB1 GSK3B TGS1 F2R NCF4 NFKB2 ARPC2 PSMB10 FGB SYNE2 OAS2 IL2RG DBF4 DNM2 CLASP2 TRIM68 ACTR3 ITGB1 FMNL3 RBL1 MYD88
Column: Table1.xlsx-Table_S3-Unnamed_197
Caption: Click here for additional data file

Genes (23): ESPL1 IRF4 SYNE1 ITGAM ITGA6 SCN7A ARPC3 FMNL2 PSMB10 ARHGAP11A RBL1 CTNND1 CDC42 BLNK ABCC4 FGB TCF3 MAPK3 ITGB1 NFKBIA PTPN1 GTF2F1 FGR
Column: Table1.xlsx-Table_S3-Unnamed_198
Caption: Click here for additional data file

Genes (23): KNL1 BMPR2 IRF1 ARHGAP11A LCP2 FGA MCM3 CDC42 RNF41 FGFR1 ABLIM1 RASA3 PRC1 ACTR2 BNIP2 YWHAB CASP1 PML CDK4 ESPL1 MYO10 CKS1B NR4A1
Column: Table1.xlsx-Table_S3-Unnamed_199
Caption: Click here for additional data file

Genes (22): ABLIM1 LMNB1 CLIP3 BMPR2 ITGB3 FES ITGB1 FGB FYN LIMK1 RASA1 ARPC2 PDE5A IL5RA IRF1 PIK3CD MCM3 FGA ITGA4 ERBB4 MCM4 CD4
Column: Table1.xlsx-Table_S3-Unnamed_200
Caption: Click here for additional data file

Genes (22): ITGB2 VWF GSK3B RASA1 MCM4 SLIT3 MAPKAPK3 RIGI TGS1 YWHAQ LAMB1 FGA ARPC3 ABLIM3 MCM5 IRF2 TNIP2 ITGA5 CXCL13 ADRA1D FGF18 ITGB3
Column: Table1.xlsx-Table_S3-Unnamed_201
Caption: Click here for additional data file

Genes (20): MCM5 FGF18 MFNG PTEN IRF7 SCN7A NF1 ITGA3 KSR1 EXO1 DOCK2 IL2RA YWHAB FGG NUP54 ERBB4 TNF CSK TCIRG1 TRIM35
Column: Table1.xlsx-Table_S3-Unnamed_202
Caption: Click here for additional data file

Genes (21): BCL2 PIK3CD BNIP2 TCF4 IL2RB MYH9 ARRB2 ERBB2 NRG1 MCM6 CXCL16 NCAM1 NUP62 PTPN6 VWF IRF8 CRK ITGA2 MAPKAPK2 NUP54 CHD9
Column: Table1.xlsx-Table_S3-Unnamed_203
Caption: Click here for additional data file

Genes (21): PIK3CG NUP54 PPP1R12B PLXNB1 TNFAIP3 RBBP7 ARRB1 ITGB3 ROR1 PPP1CB RIGI KRAS FYN NF1 ITGA1 SCN7A LCP2 SRI IRAK3 MCM6 SPDL1
Column: Table1.xlsx-Table_S3-Unnamed_204
Caption: Click here for additional data file

Genes (19): SLIT3 PTBP1 CSK MS4A2 FGG TREM2 IL6ST PPP1R12B LTB TNFRSF18 CLASP1 PIN1 ADRA1D ABHD12 MCM2 TCF3 NSD2 CARMIL1 IRAK4
Column: Table1.xlsx-Table_S3-Unnamed_205
Caption: Click here for additional data file

Genes (19): ARRB2 FYN DUSP10 EIF4E2 MAP3K11 TAB2 FGG CRK TOPBP1 CLASP2 MCM2 CDH5 TCIRG1 MCPH1 CSK NSMAF IL2RG PPP2R5C PPP2R5B
Column: Table1.xlsx-Table_S3-Unnamed_206
Caption: Click here for additional data file

Genes (20): MYO10 MCPH1 ARRB2 NCAM1 KLRD1 ITGB1 DCTN1 SLIT3 TAGAP LAMC1 POLE NOTCH2 HHAT HMGB1 BIRC2 TFPI CRK PLAUR TIRAP PPP2R5B
Column: Table1.xlsx-Table_S3-Unnamed_207
Caption: Click here for additional data file

Genes (19): GSK3B DNM1 NCAM1 LRP8 LIN9 NCK2 BIRC3 PIK3CG PLA2G4A LGI2 CYSLTR1 YWHAG BIRC2 KHDRBS1 PSMB10 MAP3K14 TRAF2 RBBP7 DUSP16
Column: Table1.xlsx-Table_S3-Unnamed_208
Caption: Click here for additional data file

Genes (19): IRF9 NOTCH3 THBS1 MYD88 YWHAH PSMB10 YWHAB DNM2 CAMK2G LAMB1 CAMK2D CLASP1 AURKB PPP2R5D SPRED3 PTBP1 POFUT1 NRG1 PMEPA1
Column: Table1.xlsx-Table_S3-Unnamed_209
Caption: Click here for additional data file

Genes (19): AURKA RFC5 ITGAV CHD9 DUSP10 CLASP2 AURKB PPP2R5D CLASP1 KLF4 CDH1 UNC93B1 SPRED1 MAP3K11 FGR BIRC3 NOTCH1 PPP2R5C CDC42
Column: Table1.xlsx-Table_S3-Unnamed_210
Caption: Click here for additional data file

Genes (19): POLD3 DUSP10 FNTB IRAK3 INSL3 AURKA NLRC5 CAMK2B BCL2L1 CALCRL MAPK11 RASA3 GNA13 CLASP2 TAGAP FGR MAPK3 SUN2 ITGB3
Column: Table1.xlsx-Table_S3-Unnamed_211
Caption: Click here for additional data file

Genes (20): MAPK3 ADORA1 RFC3 POLD3 IRF1 PMEPA1 MYO10 CAMK2D GNA15 PRKG1 IL2RG FZR1 GSK3B PPP2R5C TRAF3 CASP8 ARRB1 NCK2 SHC1 MEIS1
Column: Table1.xlsx-Table_S3-Unnamed_212
Caption: Click here for additional data file

Genes (19): KLF5 IRAK4 TNKS CASP4 ITGAV TREM2 RASA4 PELP1 CDC45 IRF2 MYO10 POLD4 GNG2 LIMK1 LEPR ITGAM PSMB10 PPP1R12A IL2RG
Column: Table1.xlsx-Table_S3-Unnamed_213
Caption: Click here for additional data file

Genes (20): MLST8 LGI2 GRB10 FZR1 IL2RA NEO1 HAUS8 INSL3 CBL CSK CDC42 ITPR3 RFC4 TNFRSF1B LIMK2 YWHAB ARRB2 PECAM1 NCK1 IRF1
Column: Table1.xlsx-Table_S3-Unnamed_214
Caption: Click here for additional data file

Genes (20): HAUS8 LAMC1 RASAL2 H2AX TNFRSF1A POLD1 LAMB1 SAMHD1 LIMK1 MAP3K7 ERBB4 CASP1 NCK1 PRKG1 RASA1 FYN IL2RB IRF7 ITGB3 ACTR3
Column: Table1.xlsx-Table_S3-Unnamed_215
Caption: Click here for additional data file

Genes (20): SH2B3 ITGA6 DUSP16 RASAL3 KRAS USP18 HAUS4 NCK1 RASA3 ACTR3 KLF4 HAUS7 ACTR2 LAMB1 IRF2 FYN RBBP8 AP2M1 ITGB2 CASP2
Column: Table1.xlsx-Table_S3-Unnamed_216
Caption: Click here for additional data file

Genes (19): TRAF3 LCP2 TLE4 LRRFIP1 NFASC PTEN IRF7 CSK PLEKHG2 SPRED3 PSMB10 SH2B2 E2F1 KLC1 POLD1 MAPK11 PPP2R5B ACTR3 FGB
Column: Table1.xlsx-Table_S3-Unnamed_217
Caption: Click here for additional data file

Genes (18): LBP HAUS6 PPP1R12A ACTR2 PIK3CD IL36R HHEX FBXW7 SAV1 POLD2 NFASC MYH9 E2F3 IL2RA RASA4 PDE5A NCAM1 MAPK3
Column: Table1.xlsx-Table_S3-Unnamed_218
Caption: Click here for additional data file

Genes (19): WASF2 SPRED1 PTPN1 OAS2 NCK1 LCP2 TNFAIP3 KLF5 PLEKHG2 NRG1 RAP1B E2F1 ITGA5 FST RBBP7 FGA IL2RB PPP2R5D ERBB4
Column: Table1.xlsx-Table_S3-Unnamed_219
Caption: Click here for additional data file

Genes (18): CSK ACTR3 IRF4 HAUS5 MS4A2 E2F4 BUB3 MYO10 ARHGEF12 DUSP10 SOCS3 KRAS TRAF1 ARRB1 DOCK2 PPIL2 RPS6 PPP1R12A
Column: Table1.xlsx-Table_S3-Unnamed_220
Caption: Click here for additional data file

Genes (17): FGB ANGPT2 BUB3 CRK CLASP1 PPP2R5C BCL2L11 NGF NRG1 P2RX7 VWF F2R IRF1 TREM2 FYN BOC DOCK1
Column: Table1.xlsx-Table_S3-Unnamed_221
Caption: Click here for additional data file

Genes (17): EED BIRC2 NCK2 TNFRSF1A CLASP2 CLASP1 GTF2F1 PCDH7 RASA1 PSAP SMC1A NCAM1 DOCK1 TRAF1 ARRB2 MAPK11 ACTR2
Column: Table1.xlsx-Table_S3-Unnamed_222
Caption: Click here for additional data file

Genes (17): NGF CD4 HMGB1 BIRC3 MAPK3 FGA ERBIN EIF4EBP1 ATP2B4 RANGAP1 IRF2 GBP2 ITGAV GTF2F2 SRC CLASP2 ITGA2
Column: Table1.xlsx-Table_S3-Unnamed_223
Caption: Click here for additional data file

Genes (17): VWF RRM2 SRI MMP2 MASTL NCK1 MAPK3 CAMK2D IRF7 ABL1 RNF41 DUSP16 GBP3 TNFRSF1A MYO1C TFDP1 ATP2B1
Column: Table1.xlsx-Table_S3-Unnamed_224
Caption: Click here for additional data file

Genes (17): RIGI ERBIN CLIP3 RAD50 CARMIL1 SPRED3 TNIP2 SRGAP2 EVL ITGA1 P2RX7 MAPK3 SRC RRM2 CKAP5 ACTR3 IRF8
Column: Table1.xlsx-Table_S3-Unnamed_225
Caption: Click here for additional data file

Genes (15): NUP54 SRGAP1 CCNA2 IL2RG MAPKAPK3 WEE1 SPRED1 FGB UNC93B1 TFDP1 FGG PTPN1 POLE2 CRK IL2RA
Column: Table1.xlsx-Table_S3-Unnamed_226
Caption: Click here for additional data file

Genes (16): DUSP10 ACTR2 SKIL IL2RB H2AX LTB PML NLRC5 TFDP1 P2RX4 NRG1 EVL TFPI MFNG BIRC2 RAD51
Column: Table1.xlsx-Table_S3-Unnamed_227
Caption: Click here for additional data file

Genes (15): FGA EIF4E2 TIA1 LRP8 CD4 IRAK3 BIRC3 MAPKAPK2 NRG1 PDE10A IL2RG CASP8 BIRC2 DBF4 KRAS
Column: Table1.xlsx-Table_S3-Unnamed_228
Caption: Click here for additional data file

Genes (14): TNIP2 PSMB10 RBL1 ARHGEF12 DNM1 CRK IL2RA TNFRSF10B TRAF2 THBS1 HDAC4 BIRC3 ROR1 CASP4
Column: Table1.xlsx-Table_S3-Unnamed_229
Caption: Click here for additional data file

Genes (13): CNGB1 IL2RB IL2RA CASP1 IRAK4 DNM2 BIRC2 KSR1 ARPC4 CDC42 ESPL1 ROR2 CX3CR1
Column: Table1.xlsx-Table_S3-Unnamed_230
Caption: Click here for additional data file

Genes (14): TIRAP CASP2 CREB1 IL6ST ERBB4 CD9 PRKAA1 MCM3 ARPC5 IL2RB VWF GNA13 HDAC4 IRF9
Column: Table1.xlsx-Table_S3-Unnamed_231
Caption: Click here for additional data file

Genes (14): DNM1 LRRFIP1 RASA3 CX3CR1 NDC80 BIRC3 MCM4 EED TRIM35 FYN PTPN6 LRP1 MAD1L1 PDE11A
Column: Table1.xlsx-Table_S3-Unnamed_232
Caption: Click here for additional data file

Genes (14): NFKB1 LBP NSMAF ROCK2 RASA4 GNA15 CSK DNM2 ITGA2 MCM5 PRKAA1 KRAS CAMK2B PTPN6
Column: Table1.xlsx-Table_S3-Unnamed_233
Caption: Click here for additional data file

Genes (14): CD244 IL2RG NOTCH2 MMP2 NCAM1 FGR NCK1 KRAS LRP1 CDK9 NUP54 CAMK2D GNG2 COL6A2
Column: Table1.xlsx-Table_S3-Unnamed_234
Caption: Click here for additional data file

Genes (13): LTBR ITGA1 WASF2 CREB1 RASA1 CSK ROCK2 KHDRBS1 SRC MCM6 BCL9 HDAC7 ACTR3
Column: Table1.xlsx-Table_S3-Unnamed_235
Caption: Click here for additional data file

Genes (13): SRC CXCL10 COL6A1 FGG NOTCH3 NOD1 CDC42 PTPN2 FGB PPP1R12B FYN MAPK3 RASA3
Column: Table1.xlsx-Table_S3-Unnamed_236
Caption: Click here for additional data file

Genes (11): H2AX NOTCH1 COL6A3 MCM2 P2RY6 TRAF3 MOB1A SH2B3 MYO10 ACTR2 IL2RG
Column: Table1.xlsx-Table_S3-Unnamed_237
Caption: Click here for additional data file

Genes (12): SAMHD1 RASA4 MYH9 LIMK1 CALCRL PPP2R5B FGA SH2B2 HDAC9 CCL3 ARPC2 MCPH1
Column: Table1.xlsx-Table_S3-Unnamed_238
Caption: Click here for additional data file

Genes (12): SHC1 MAPK13 IRF1 ARPC3 HDAC7 SH2B1 CCL2 USP18 KSR1 NRG1 EVL DCTN1
Column: Table1.xlsx-Table_S3-Unnamed_239
Caption: Click here for additional data file

Genes (12): P2RX7 FYN VWF CDC42 PPP2R5D ITGA5 LIN9 RASA1 TNKS SP1 PSMB10 MAPK3
Column: Table1.xlsx-Table_S3-Unnamed_240
Caption: Click here for additional data file

Genes (12): ITGA9 ITPR3 MAPK11 IL36R CSK IRF2 P2RY6 RIGI CDK4 PPP2R5C PSMB10 PTPN1
Column: Table1.xlsx-Table_S3-Unnamed_241
Caption: Click here for additional data file

Genes (12): CAMK2B HNRNPA1 DNM2 P2RY2 RASAL2 FGG PPIL2 AURKB ERBB4 IRF7 CD4 CDK2
Column: Table1.xlsx-Table_S3-Unnamed_242
Caption: Click here for additional data file

Genes (12): CCL3 DNM3 PPP2R5B CDK1 RASAL3 CEBPB ERBB2 MYO1C AURKA MYH9 ANGPT2 WASF2
Column: Table1.xlsx-Table_S3-Unnamed_243
Caption: Click here for additional data file

Genes (12): NOS3 KLC1 LCP2 CREB1 POLR3B CAMK2D CCL2 NRG1 TRIM46 POLD3 PTPN1 NF1
Column: Table1.xlsx-Table_S3-Unnamed_244
Caption: Click here for additional data file

Genes (12): PCDH7 RASA3 CSK SAV1 POLD4 APC IRAK3 PLXNB1 FYN HDAC3 TNIP2 MS4A2
Column: Table1.xlsx-Table_S3-Unnamed_245
Caption: Click here for additional data file

Genes (11): FYN FZR1 MYD88 RASA4 ATP2B1 CEBPD PRC1 CSK RAP1B CRK TRAF2
Column: Table1.xlsx-Table_S3-Unnamed_246
Caption: Click here for additional data file

Genes (11): SOCS3 BIRC2 ITGB1 COL6A2 PPP2R5D HAUS8 NCAM1 CABLES2 ROCK2 HNRNPA1 IL2RA
Column: Table1.xlsx-Table_S3-Unnamed_247
Caption: Click here for additional data file

Genes (11): WASF2 IRAK4 RASA1 GBP2 P2RX7 BCL2L11 ARHGAP11A IL2RG IL2RB HAUS7 BIRC3
Column: Table1.xlsx-Table_S3-Unnamed_248
Caption: Click here for additional data file

Genes (11): PSAP CAMK2G COL6A1 BMPR2 TRIM56 P2RX4 PTPN1 APP POLD1 PPP2R5C PSMB10
Column: Table1.xlsx-Table_S3-Unnamed_249
Caption: Click here for additional data file

Genes (11): CAMK2B OXTR SH2B1 COL6A3 EIF4EBP1 APC DDOST CDC42 ITGB3 POLD2 IL2RA
Column: Table1.xlsx-Table_S3-Unnamed_250
Caption: Click here for additional data file

Genes (11): RBBP8 MYH9 ABLIM1 GBP3 PTPN6 TIRAP IL2RB PTEN DVL2 CAMK2D ACTB
Column: Table1.xlsx-Table_S3-Unnamed_251
Caption: Click here for additional data file

Genes (11): DNM2 ERBB4 CDC20 EVL CD9 UNC93B1 APP MAPK3 ABL1 E2F1 PIK3CD
Column: Table1.xlsx-Table_S3-Unnamed_252
Caption: Click here for additional data file

Genes (11): DNM3 OXTR ADRA1D ITGA5 NLRC5 SRGAP2 PTPN1 RBBP7 PTPN6 RPS6KA3 TGS1
Column: Table1.xlsx-Table_S3-Unnamed_253
Caption: Click here for additional data file

Genes (11): DOCK1 ACTB PML EDNRA E2F4 FGR SRGAP1 KRAS IL2RG TCIRG1 SCN7A
Column: Table1.xlsx-Table_S3-Unnamed_254
Caption: Click here for additional data file

Genes (11): CD244 CD4 CREB1 RPS6KA3 ITGA9 ARRB2 BUB3 SKIL PSMB10 EDNRB BNIP2
Column: Table1.xlsx-Table_S3-Unnamed_255
Caption: Click here for additional data file

Genes (10): DUSP16 FYN TNIP2 RASA3 STRA6 CLASP1 CDC42 OPHN1 EDNRA CAMK2B
Column: Table1.xlsx-Table_S3-Unnamed_256
Caption: Click here for additional data file

Genes (10): TIA1 IL2RA PPP2R1A CLASP2 MAPK7 CEBPB SLIT3 OPHN1 TRAF3 PIK3CG
Column: Table1.xlsx-Table_S3-Unnamed_257
Caption: Click here for additional data file

Genes (10): TNFRSF10B CSK PPP2R1A SOX9 ERBB4 RASA4 IL2RB PTBP1 MAPK3 CAMK2D
Column: Table1.xlsx-Table_S3-Unnamed_258
Caption: Click here for additional data file

Genes (10): HES1 ARPC4 IRF1 DUSP10 TRIM35 SOX4 RPS6KA2 FYN SMARCD3 RRM2
Column: Table1.xlsx-Table_S3-Unnamed_259
Caption: Click here for additional data file

Genes (10): SOX9 ARPC5 TAGAP NCAM1 PTPN6 RASA1 CDON HDAC3 RAD50 CSK
Column: Table1.xlsx-Table_S3-Unnamed_260
Caption: Click here for additional data file

Genes (10): SOX4 RAD51 NCAM1 CEBPD NCK2 MYO7A IRF2 RBBP7 KRAS NDC80
Column: Table1.xlsx-Table_S3-Unnamed_261
Caption: Click here for additional data file

Genes (10): LTBR CDON PMEPA1 NFKB1 WASF2 POLE2 CLASP1 ROCK2 POLR1C CSNK1E
Column: Table1.xlsx-Table_S3-Unnamed_262
Caption: Click here for additional data file

Genes (9): SFRP1 CDK9 MAPK3 ITGAV SRC CLASP2 IRF7 PTPN2 MYO7A
Column: Table1.xlsx-Table_S3-Unnamed_263
Caption: Click here for additional data file

Genes (8): SPDL1 CSNK1E MYO10 IL2RG MAPK3 MYH9 RRAGD CXCL10
Column: Table1.xlsx-Table_S3-Unnamed_264
Caption: Click here for additional data file

Genes (8): BTK MOB1A MYO10 LIMK1 PSMB10 INSL3 LCP2 SFRP1
Column: Table1.xlsx-Table_S3-Unnamed_265
Caption: Click here for additional data file

Genes (8): TLN1 P2RX7 ARPC2 CDC42 MS4A2 LIMK1 PRKG1 RRAGD
Column: Table1.xlsx-Table_S3-Unnamed_266
Caption: Click here for additional data file

Genes (8): PFN1 ARPC3 ABLIM1 BTK CRK LGI2 PELP1 MAPK11
Column: Table1.xlsx-Table_S3-Unnamed_267
Caption: Click here for additional data file

Genes (8): PFN1 NCK1 DOCK1 LAMB1 CFTR CD4 SP1 ABLIM3
Column: Table1.xlsx-Table_S3-Unnamed_268
Caption: Click here for additional data file

Genes (8): CFTR CDK4 SDC4 ERBB4 KLF4 BIRC2 ACTR3 MYO1C
Column: Table1.xlsx-Table_S3-Unnamed_269
Caption: Click here for additional data file

Genes (8): POLR3B ACTR2 SDC3 SDC4 MAPK11 TGS1 CDK2 BIRC3
Column: Table1.xlsx-Table_S3-Unnamed_270
Caption: Click here for additional data file

Genes (8): TNIP2 ERBB2 PIK3R3 PLEKHG2 MEIS1 TRIM56 CDK1 MAGED1
Column: Table1.xlsx-Table_S3-Unnamed_271
Caption: Click here for additional data file

Genes (8): IL2RA SCN7A NF1 PPP1R12A CAMK2B KLF5 SDC3 PIK3R1
Column: Table1.xlsx-Table_S3-Unnamed_272
Caption: Click here for additional data file

Genes (8): IL2RA LPAR1 BNIP2 IL2RB CAMK2D VWF MYL12B PLXNB1
Column: Table1.xlsx-Table_S3-Unnamed_273
Caption: Click here for additional data file

Genes (8): CARM1 PIK3R5 FYN PIK3R3 NRG1 SRC KRAS MAP3K11
Column: Table1.xlsx-Table_S3-Unnamed_274
Caption: Click here for additional data file

Genes (7): PIK3R1 TRAF2 UNC93B1 DSN1 MYD88 SLIT3 IL2RB
Column: Table1.xlsx-Table_S3-Unnamed_275
Caption: Click here for additional data file

Genes (7): RACGAP1 ITGB1 NLRC5 CSK TRAF1 PIK3R6 KRAS
Column: Table1.xlsx-Table_S3-Unnamed_276
Caption: Click here for additional data file

Genes (6): PENK MYL12B HES1 NOD1 NGF ARHGAP11A
Column: Table1.xlsx-Table_S3-Unnamed_277
Caption: Click here for additional data file

Genes (6): NCAM1 IL2RG BMPR2 PIK3R5 RANGAP1 APOE
Column: Table1.xlsx-Table_S3-Unnamed_278
Caption: Click here for additional data file

Genes (6): RBBP7 GNG10 ITGB3 SPTBN1 PSMB10 TNFRSF1A
Column: Table1.xlsx-Table_S3-Unnamed_279
Caption: Click here for additional data file

Genes (6): PENK SCAI CDC42 FLT4 CAMK2G ERBIN
Column: Table1.xlsx-Table_S3-Unnamed_280
Caption: Click here for additional data file

Genes (6): APOE CLASP1 TFDP1 MAPK7 WWTR1 HTR2B
Column: Table1.xlsx-Table_S3-Unnamed_281
Caption: Click here for additional data file

Genes (6): CLASP2 RALGDS RCC2 ADORA2B ERBB4 PTEN
Column: Table1.xlsx-Table_S3-Unnamed_282
Caption: Click here for additional data file

Genes (6): SPTBN1 ERBB2 MAPK3 PIK3CD EVL PDE2A
Column: Table1.xlsx-Table_S3-Unnamed_283
Caption: Click here for additional data file

Genes (6): IGF1 FYN PPP1R12B SCAI MYO10 ARRB1
Column: Table1.xlsx-Table_S3-Unnamed_284
Caption: Click here for additional data file

Genes (6): LIMK2 SMARCA4 ATP6V0A1 CRK CSK ADRA1D
Column: Table1.xlsx-Table_S3-Unnamed_285
Caption: Click here for additional data file

Genes (6): TCIRG1 LIMK1 NET1 BIRC2 WWTR1 NCAM1
Column: Table1.xlsx-Table_S3-Unnamed_286
Caption: Click here for additional data file

Genes (6): BIRC3 LGI2 WASF1 CCDC88C ARRB2 RCC2
Column: Table1.xlsx-Table_S3-Unnamed_287
Caption: Click here for additional data file

Genes (6): DUSP16 WASF2 LAMB1 PDE3A HDAC4 PDE2A
Column: Table1.xlsx-Table_S3-Unnamed_288
Caption: Click here for additional data file

Genes (6): SDC1 CAMK2G KLF4 CX3CR1 PIK3CG IGF1
Column: Table1.xlsx-Table_S3-Unnamed_289
Caption: Click here for additional data file

Genes (6): GNRH1 SMARCA4 PTBP1 MAPK11 PRKAA1 MAPK3
Column: Table1.xlsx-Table_S3-Unnamed_290
Caption: Click here for additional data file

Genes (6): NFASC NET1 NRP1 HDAC3 MYO10 DUSP10
Column: Table1.xlsx-Table_S3-Unnamed_291
Caption: Click here for additional data file

Genes (6): MEIS1 LPAR5 MDK LIMK1 NRP2 LRP1
Column: Table1.xlsx-Table_S3-Unnamed_292
Caption: Click here for additional data file

Genes (6): SH3KBP1 KLF5 CCDC88C BOC MAPK13 ROCK2
Column: Table1.xlsx-Table_S3-Unnamed_293
Caption: Click here for additional data file

Genes (6): CX3CL1 IL2RG IL2RA P2RX7 PDE3A TAGAP
Column: Table1.xlsx-Table_S3-Unnamed_294
Caption: Click here for additional data file

Genes (6): SDC1 CARM1 AKAP13 NCK2 HDAC9 MAPK11
Column: Table1.xlsx-Table_S3-Unnamed_295
Caption: Click here for additional data file

Genes (6): IL2RB GNRH1 XPO1 PMEPA1 LRP8 CD4
Column: Table1.xlsx-Table_S3-Unnamed_296
Caption: Click here for additional data file

Genes (6): KRAS MYO1C NRP1 ITGAV HDAC7 RAC2
Column: Table1.xlsx-Table_S3-Unnamed_297
Caption: Click here for additional data file

Genes (5): CCR7 CDC42 POLR3B SPDL1 NRP2
Column: Table1.xlsx-Table_S3-Unnamed_298
Caption: Click here for additional data file

Genes (5): INSL3 RAC1 DNAJB1 SH3KBP1 TNIP2
Column: Table1.xlsx-Table_S3-Unnamed_299
Caption: Click here for additional data file

Genes (5): CX3CL1 PRKG1 P2RY6 IL2RA SPTAN1
Column: Table1.xlsx-Table_S3-Unnamed_300
Caption: Click here for additional data file

Genes (5): AKAP13 P2RY2 PELP1 POLR3D CCR2
Column: Table1.xlsx-Table_S3-Unnamed_301
Caption: Click here for additional data file

Genes (5): VAV3 CCL5 IL2RB NCK1 XPO1
Column: Table1.xlsx-Table_S3-Unnamed_302
Caption: Click here for additional data file

Genes (5): ACTR3 EDN1 E2F1 KRAS RAC2
Column: Table1.xlsx-Table_S3-Unnamed_303
Caption: Click here for additional data file

Genes (39): NDUFB9 COQ3 ABCD4 COX7B TST NDUFA13 MRPS17 HADHB NFS1 AHCY PDHX SLC44A4 GLDC BCKDHA DMAC2L GCDH SLC25A37 PANK4 SLC26A1 ACOT8 SLC22A4 MTFMT GLO1 DMGDH MDH2 PINK1 DLST MRPS15 PECR MTERF3 ACADVL CDA RARS2 COX19 HMGCL GPX1 GSTK1 TOMM40 SLC25A1
Column: Table1.xlsx-Table_S4-Unnamed_7
Caption: Click here for additional data file

Genes (51): TOMM40 CTH LIPT1 COQ2 ABCD4 TPI1 ACADVL ALDH1L1 IFT54 BHMT2 SLC2A2 GLDC MTERF3 PFKFB2 ATP5F1B ECHS1 GPX3 HYKK SLC43A2 NDUFA13 LYRM4 PDHB AHCY MRPL38 ACAD8 HAAO NFS1 NDUFA12 GFM1 GFM2 PRKN GOT1 BDH2 VKORC1L1 ACOT8 PDHA1 FAAH GSTM1 DLST HADHA AMACR IFT172 MRPS15 KYAT3 SLC22A12 COX7B TIMM9 MTFMT IDH3G LARS2 GSTP1
Column: Table1.xlsx-Table_S4-Unnamed_8
Caption: Click here for additional data file

Genes (59): MOGAT2 PPA2 ACADVL SLC25A28 KYAT3 SLC22A6 TOMM70 GFM2 LDHB PRKN MRPL38 ATP5F1C TACO1 PDHX MGST3 GBE1 MMAA ATP5F1E SLC4A1 TPMT BDH1 PDSS2 NDUFA12 MTFMT GPX6 FDX1 IDH2 GSS MRPL39 ACOX2 TXNRD2 COX4I1 LPGAT1 ATP5F1A MFN1 NDUFB8 MRI1 MCCC2 CHCHD1 SLC46A1 PDHB MDH1 ECHS1 TIMM9 PDP2 ATG12 SLC1A1 GFM1 ALDH1L1 GSTP1 VKORC1L1 GOT1 PYGL ETHE1 GLO1 KYAT1 BHMT2 AADAT PHYH
Column: Table1.xlsx-Table_S4-Unnamed_9
Caption: Click here for additional data file

Genes (63): UBC PDSS1 LDHB FXN KYAT1 OXCT1 SLC2A4 MRPS11 PYGM SLC46A1 LYRM4 GPX6 SLC4A1 ACADL SLC35D1 PDHA1 PDHB GSS GFM1 NDUFB7 SLC22A5 ATG12 SLC1A2 NDUFA10 HIBADH MRPS18A MFN2 IDH1 PYGL MRI1 OGDH PINK1 NARS2 ENO3 ATP5F1A MRPL38 ECI2 MDH2 FDXR COX4I1 DLST HNMT PDPR MGST3 NUDT2 AKR1A1 COX17 MTR MARS2 ECHS1 MRPL39 ECI1 MRPS10 SLC25A10 IFT172 ALDH1L1 SLC3A1 GSTP1 MDH1 MOCS2 GFM2 TACO1 SCP2
Column: Table1.xlsx-Table_S4-Unnamed_10
Caption: Click here for additional data file

Paper: PMC9893022 (part 5 of 7)
